Source: Rummagene, which extracts columns of genes from supplementary tables. Genes are given as human symbols even where the study used another organism, and not in the table's order.

Genes (5): C7 CD5L EOMES SDS TBX21
Column: ijgm-16-5597.nxml--Primer_Name
Caption: Master Mix kit (11184ES03, Yeasen, China). The primers used for qRT-PCR are listed in **Table 3**  Primer SequenceC7CD5LSDSEOMESTBX21β-actin

Paper: PMC10693252
